Source: Rummagene, which extracts columns of genes from supplementary tables. Genes are given as human symbols even where the study used another organism, and not in the table's order.

Genes (10): C12orf57, C2, C3, C4A, C5, C6, C7, C9, PLAC8, SUPT20H
Column: 41438_2019_120_MOESM8_ESM.xlsx-GOsummary-CoExpression_modules-Unnamed_11
Caption: hpi provided 4964 unique genes showing differential expression upon fire blight infection (Supporting file **S5**)  Supporting file S5

Paper: PMC6441656
